Source: Rummagene, which extracts columns of genes from supplementary tables. Genes are given as human symbols even where the study used another organism, and not in the table's order.

Genes (13): SRSF2 RUNX1 SF3B1 RPS14 CBL TET2 TP53 DNMT3A NRAS MECOM EZH2 ASXL1 JAK2
Column: onco-2016-2-311.nxml--Oncogenes_Tumor_supressor
Caption: recurrent mutations involve nearly 30 genes, which are mainly classified in four functional groups13 (**Table 1**)  Common molecular defects in myelodysplastic syndromesTP53thrombocytopeniaNRASEVI1TET2IDH1/IDH2DNMT3AEZH2ASXL1SF3B1U2FA1SRSF2RUNX1JAK2CBLRPS14

Paper: PMC5178845
